Gene lists read by software from the paper's tables and supplementary files (Rummagene). Names were converted to human gene symbols, whatever the organism studied; row order is not kept.

Genes (5): MPO, RUNX2, GDF2, IGF1, SPP1
Column: main.nxml--Gene
Caption: factor 2 (RUNX2), and growth differentiation factor 2 or bone morphogenetic protein 9 (BMP-9) (**Table 2**)  Proteins differentially expressed in serum samples between HO+ and HO− subject cohortsMean (pg/ml)RUNX2IGFBMP9MPOOPN

Paper: PMC6076384
